Paper: PMC6167950 (part 2 of 2)
Gene lists read by software from the paper's tables and supplementary files (Rummagene). Names were converted to human gene symbols, whatever the organism studied; row order is not kept.

Column: sdata2018198-s3.xls-Sheet1-symbol
Caption: Supplementary Table 1
Genes (2223): EVC, HIPK3, CNTROB, H2AZ2, WDR36, GPR137B, IL2RG, FAM20C, CYTH2, CATSPER2, HADHB, TPM3, GNS, FAABTP, RRM1, DAD1, C5AR1, ABCB4, EME2, ITGA9, RAD51AP1, CYBA, ATP2A3, RPL18, LAMTOR5, ARMC1, PLK4, DAB2, RAC1, ATP5F1C, IGF1, VASH1, MCM10, PGGHG, LMTK1, KCNC4, TCP11L1, MAGI2, RACK1, IFI30, LIPA, HEXIM1, DLL1, NUDT19, RPL39, PTP4A1, BARD1, MAGT1, H2AC8, VDR, IPCEF1, CKS1B, CRYL1, ITGA3, LGI2, TSPAN33, GPR82, ADAMTS6, RPL21, RBM6, GET4, RNASE1, CSK, ZNF593, PLK3, RBM3, AHCY, SPTLC2, TPT1, SLC30A5, ADIPOR2, SLTM, RPS2, CASS4, METTL9, RPS3, RASSF2, SRP9, RPL5, TSPAN15, TMEM14C, PPP1CA, NT5E, MAP3K1, TAP2, SCD5, ORC6, STMN1, CLPTM1L, ARHGAP22, MRPS35, MAT2B, EEF1A1, GGTA1, LUC7L3, FCGR3A, H4C2, RPS27, GRAMD4, RAPGEF3, RPA2, CDC25A, H3C8, FEZ2, NOP10, CROCC, CYSLTR1, KANK2, PATZ1, LRP11, TMEM86A, PAQR3, PRUNE1, SRC, DPY19L1, ARNT, PLTP, SLC46A3, ERG28, RNPC3, VAC14, MRPL13, FCHSD1, KCNE3, RHOG, ACVR2A, GGA1, EIF1, RBM25, ATP5MG, APOC1, CENPK, TJAP1, FBXO4, IL20RB, CFD, STARD9, POLQ, C6orf163, RPL37A, RTN3, BID, MICAL1, DMD, CALCOCO1, RPS13, LMBRD2, MEAF6, PDE12, RPL38, TM7SF3, MELTF, TCIRG1, KRI1, SLC22A15, UCP2, SLC16A7, ASH2L, NSA2, GAS2L3, NDUFS4, MT-ATP8, EMC4, AP2A2, FKBP1A, RPL12, CHD3, SP140L, AHNAK2, MFSD1, PDIK1L, TMEM230, TUBA1A, SUCNR1, HSBP1, UHMK1, FCER1A, DDX27, PPARD, SLC15A4, AIFM3, PIK3C2A, SRRM2, SUSD1, ACAP3, CNOT9, MMP9, BMS1, CENPU, KLHDC4, OAT, KIF15, RPS3A, SAE1, EIF4E3, EFR3A, ADA2, FECH, SETD1A, SESN3, SHISA4, SYT6, TRIM56, RNF7, MAFF, VPS29, RILPL2, UBE2L6, ERCC6L, HTATSF1, SNX18, CYRIB, DHRS7, L3MBTL1, STARD7, PLCB2, ICMT, TOMM20, CDC45, FHIP2A, SNRNP40, NDUFB1, BST1, PSMC4, H2BC21, SRPRB, UPF2, SLAMF7, SKA3, WHRN, DIAPH3, PAPLN, GMFB, TMEM119, KCNJ1, ZSWIM4, CCNL2, ADAM12, KMT5C, PIK3CG, ARID4B, COL27A1, FDFT1, RBP7, EIF3F, TOMM7, REEP3, NSRP1, NCAPH, CCDC9, PSEN2, TREML1, SNX8, S100A4, STON2, VAMP3, LRSAM1, MS4A4A, SLC25A29, DBI, CMTM3, KLHL18, MPEG1, SLC35F6, CD22, PSMB4, FCGR1A, MRPL37, NUCLEOLIN, TAS2R4, OSER1, H2AC14, PHTF2, KDM4B, EHD4, VAMP8, APMAP, LYAR, ANKFY1, RPS15A, WNT2B, NDUFA1, NHLRC2, TUBG1, F2RL3, DNAJC2, DCP2, LAMP2, RGS3, RPL8, BIRC5, NDC80, TUBB2A, RPS29, MACROH2A1, PSMD13, ITM2B, TMED10, IK, CAPNS1, UQCRH, CLEC10A, RPS4X, ME2, SOCS3, TMED2, TLR8, SLC11A1, TM2D2, PRR11, SLC7A8, GALC, MT-ND4L, ZDHHC2, AGER, NR4A3, H4C6, AAR2, CNN2, AOAH, UBE2S, NABP2, CCNG1, STK17B, ME1, TDRKH, ENDOD1, ERICH1, LTAP1, KIF16B, SLC49A3, C5orf15, ERH, KDM3A, GYPC, KCNJ2, FUCA1, CCDC191, PATJ, PRUNE2, ACAT2, TAF1C, NUP155, SOX13, BCL3, FZD1, SMIM3, AIG1, MTUS1, EEF1B2, SCOC, RALA, ZNF579, ANKRD12, DRAM1, ATP5PB, CAPZA2, SFI1, AKIP1, GLIPR1, MAN1A1, TNFSF14, ELOVL1, ZNF224, CRTAP, OGFRL1, CPVL, PTRHD1, TNRC18, HECTD2, PRPF8, SLC25A3, SCAMP2, CSF1R, CABIN1, PDP1, POLR1B, SNAPIN, GPD1L, SLA, BTF3L4, SGSH, CYTH1, TROAP, CHMP5, IFITM2, CD33, SPIN1, TP53BP1, MELK, ABCC3, SLC1A2, DLGAP5, CRISPLD2, PPFIA4, HSPA8, AOX1, S100A6, GEM, GTF2A2, TP53, RPL4, ANXA6, CDC23, CTTN, GTSE1, TTLL3, AGAP3, STT3A, GINS1, NCSTN, PPP2R3A, PRKAR2B, IL16, PNRC2, ITGB3, TYMS, IL13RA1, FGD5, TMEM209, CYCS, METTL22, H2BC18, MRPL24, GDE1, STXBP1, TM2D3, TMOD2, CTSC, YJEFN3, NES, SNRNP70, FCN1, HACD2, DCLRE1B, TSPO, NNT, ILK, HERPUD1, MARCHF2, TACC1, PLEKHH3, YIF1A, SYT11, TNRC6A, HTR2B, YIPF5, BNC2, SDHD, CACTIN, MZF1, SRSF11, DNHD1, ARPC3, RFC5, PDLIM7, ABRACL, CHST14, SPTSSA, MICAL2, SAFB2, TCF19, SERF2, MEGF6, CTDSPL2, EOGT, ESD, GGH, PCM1, A2M, SPSB1, PCBP1, ADARB1, DERL1, INTS1, BCL9L, FAM228B, PRR12, TNIK, SGMS1, B4GALT1, AKIRIN1, CDC42, RAI14, SLC66A3, ITGA2, SLU7, SEC24A, RPL34, CLPTM1, PDE4DIP, BACE1, ATXN7L3B, NCAPD3, SEC23B, CAT, IRF3, RPS17, MMGT1, KAT2B, FLT1, PPA2, SLBP, CENPO, EIF3L, NEB, SNRPC, UBB, COPS3, IL4I1, NCAPD2, BLVRB, RASGEF1B, ATP1B3, NDUFS5, MS4A14, HMG20A, SAR1A, FPR3, TAF12, CD53, TRIQK, IDH1, ACTR2, GNA15, PPP3R1, GOLGA4, GCNT1, ABCB10, SLC43A2, PRMT1, ESR1, TCF12, LSM5, KYNU, HSPA1A, ZNF692, HNRNPF, ODF2L, MAN2B1, PLB1, ATPAF1, DNAJB1, RPS25, UBE2E3, COL7A1, MRPL42, CD48, CAPZB, RNF138, TICRR, RAB1B, RSRC2, HLA-DRB5, DAZAP2, NSMCE1, CEP250, CNEP1R1, NUDT5, H4C8, KDELR2, PDIA3, TMEM63A, GLTP, TMEM131L, PLEC, MCM5, MAPK13, ATG16L2, FUNDC1, GREM1, FAM111B, OTULINL, GOLT1B, MICALL2, GOLPH3, HMGB1, SPHK1, TGFBR2, GPR34, LMF2, XRCC6, GABRR2, TCF7L2, ARID3A, GAL3ST4, SCRN1, MEF2C, ANKS3, CDCA7, RPL31, BDP1, LTA4H, LPL, FAM91A1, COMMD6, PFDN1, PFKFB2, CCDC88C, CAMKK1, CCNY, SLC46A1, PFN1, EIF3H, PPP1R12C, PPP1R13L, YPEL4, CBLB, DOCK3, SEC31A, RANBP1, SGO2, RPS12, NLRC5, CIT, SETD1B, SYNGAP1, SRGN, ABCC10, PDIA4, RABEP2, CDK5RAP2, FBXW11, CENPI, RPS24, MTIF2, LSM4, SDHB, SLC7A7, ETS1, FGL2, NT5DC2, SF3B4, ULK2, UQCR10, VMA21, TMBIM1, CCNE2, ADRB2, H2AC11, TMPO, NLRC4, ACTR1A, SPC24, MTERF4, CACNA2D3, FSCN1, CAB39, PTGES3, ZMIZ2, AKIRIN2, PRKCA, MRPL10, HLA-DRA, PECAM1, MLLT6, NDRG4, TLR7, RPL35A, ALDH1A2, GNAI2, CDKN3, PICALM, TIFA, TUBB, C1QA, RP2, ACTR10, CCT3, CEP112, OPTN, TMEM248, RPSA, DOT1L, TSNARE1, C5, UNG, STOM, SBNO2, KRAS, RAB2A, H3C3, RELL1, SUMF2, TECPR1, EMC8, ELMO2, RPS27A, TMEM59, FUS, LRRC69, CNOT1, APOBR, RGS1, SELENOP, AKAP8L, STING1, ALDH6A1, SELENOK, RPL27, BLTP2, RPS15, CCDC57, KPNA2, BUB1, HK3, BRIP1, ZFP91, TGFBR1, HEATR3, EIF3K, TPM2, ARCN1, NCOA4, LRTM3, PON2, GLB1, RAPGEF1, KIF24, TMT1A, TNFRSF11A, CD74, RAB14, UQCRB, SLC16A3, ZMIZ1, CALR, SFT2D2, AMZ1, TRIM66, ALDH9A1, CST3, TNFAIP3, SPG7, NEK2, ZNF580, ZCCHC24, SLC48A1, SUZ12, ATN1, RHOA, FAF2, CENPF, MRPL33, SLC40A1, FLI1, TM9SF3, GSTP1, RFWD3, NUP205, VPS26C, TMEM106C, HCST, PHB1, YTHDC2, CEP164, ATP5F1E, KIAA1191, SH3BGRL3, ETFA, XPO6, SCIMP, MYL12B, GLS, POMP, MT-ND3, HPSE, UBR7, SPPL2B, REPS2, MAN2A1, PSMD8, ANKRD36C, IGFBP4, UQCC2, SNAPC4, STXBP5, PNISR, SMPD1, VNN2, CTBS, KPNA6, KCTD20, PIK3AP1, PLA2G4A, C1QC, TRAM1, IDI1, PPP3CB, CCNF, B2M, SC5D, CMYA5, RAB5C, SEC24D, SQLE, NEMF, POLR2J, F13A1, HYPK, STYX, DHFR, TMEM123, IRAG1, TM9SF2, DHCR7, ARL6IP5, KIFC2, ATP6V0D2, VDAC3, ATRAID, TTK, HRH2, PTDSS1, ITGAX, SMIM30, ZMPSTE24, SPN, EXO1, ITGA10, SLC39A9, KMT2D, CD93, CEP131, RAB11FIP1, FUCA2, DESI2, TBL1XR1, PRKACB, CENPH, HGS, NDUFB4, GLUD1, SPC25, GIMAP2, TMEM97, DZIP1L, RPS18, ZGPAT, RSU1, CNIH1, STC2, VSIG4, RPL7A, RPL27A, CMTM6, H3C10, SHCBP1, SGPP1, CELSR1, VNN1, ZNF783, GPR155, TMEM170B, AMDHD2, CSTF1, H3C1, HDGFL2, SKP2, CNBP, F3, LAMA3, ALOX5AP, RPL23, HADHA, TUBA1C, REC8, FTL, SHOX2, FAM220A, SDCCAG8, LNPEP, XPO7, FOXM1, IPO5, RHOB, S1PR1, SNX14, MRPL15, MAP1A, PSMB3, ASPM, SURF6, CFAP44, BRD10, COL9A2, RPL15, SH3BGRL, PET100, LEO1, BIRC3, SAR1B, MYBL2, OAZ1, SV2B, NFKB2, UBQLN2, MCTS1, TCEAL8, RTRAF, SPTBN5, S100B, TCTN3, NRP1, ABR, RFC2, TMEM41B, ELOB, EHBP1L1, SEC61A1, SLC25A46, ZFYVE27, PYCARD, IFITM3, FOXRED2, CNIH3, SUMO3, SLC12A8, HSD17B11, IPMK, CREG1, TUBA1B, GART, PPL, ATAD2, DCTN4, SLC28A3, TUFM, NAIP, ARSB, PHLDB1, RGS18, XYLT1, PPT1, CHMP4A, NSL1, TMEM109, MAPRE2, SART1, SLC25A1, PRCP, CD164, CRKL, FBRSL1, OXCT1, KLHDC3, MRPL34, PNN, APH1A, AURKA, RPP25, AFAP1L1, PFKFB3, CARMIL1, MRPL18, PTPRA, ITPR3, STRADB, MCM4, MAPK8IP3, SECTM1, DYNC2I1, SNRPE, TMIGD3, KLF3, CYBB, PDK3, HLA-DQA1, RPN1, NR1H3, HS3ST2, NOXA1, LILRA5, XBP1, ACLY, FAT4, FANCI, H3C13, RFX5, ST6GAL1, SULT1A1, MILR1, ENO1, KCTD12, NOL3, PFKP, FBXO5, LPCAT2, LZTS2, TXNDC12, GOLGA7B, PARK7, PLPBP, GARIN1A, TMEM126B, HMMR, DSTN, SNRPD2, COL6A1, SMIM19, OPHN1, JAZF1, MC1R, CA12, HACD3, SLC17A9, KALRN, RAD51, F8, GIGYF1, CLSPN, RPS11, LPAR6, CTSD, C1QBP, MOB1B, ANLN, MVB12B, MOB1A, PDE1B, TMED4, FBXO8, GCC2, VPS11, RTN4, C3AR1, NDRG3, NEMP1, POLR2D, IRF8, ANAPC10, PBDC1, TLE3, GOLGA8H, SDF4, PARP10, CENPA, UQCRFS1, MMP8, VEGFA, PLD3, DCK, DIPK2A, UTRN, LY86, PIGT, ASF1A, UBALD1, SLC4A7, SKA1, YWHAE, MRPS23, GTPBP2, TMED7, CLTC, H4C9, AVIL, RHOU, RAB32, PCYOX1, DTL, MIB2, MTCH2, CPED1, KLRD1, ESCO1, FAM124B, HLA-DOA, KMT2B, CXCL16, MME, TM6SF1, SCAF1, SLC22A1, C4orf46, RRM2, ATG4C, SPACA6, DENND2D, GATM, PDCD2, PIK3R6, LRRFIP1, ZNF407, TOP2A, DDRGK1, CLDN7, MRO, ELL2, VPS37C, PDZD11, KCNE1, SLC38A10, CCDC152, HAT1, NIPSNAP2, ZNRF2, TXNDC16, ATP8B4, C1orf54, H2BC14, ECHS1, KIF20B, POFUT1, ATP5MC3, COX7A2, RDX, EGLN2, CD274, ZWINT, CD9, MYO18A, ANKRD11, TMED5, DHX34, ETV5, CDK10, HSPA1B, ZDHHC4, SFSWAP, DSP, TIMM8B, ANKRD36B, HIGD1A, KNTC1, SDF2L1, OTUD7B, FCHSD2, SERPINB9, NIPSNAP3A, VAT1, RPL10A, CCNA2, TPP1, PPP1R15A, PTGS1, CCDC146, MAD1L1, GINS2, MCM3, GDPD1, TMEM147, CAPZA1, UPF3B, TNPO1, ANP32B, PHF11, ANKUB1, ATF3, DAP, TMEM135, SIAH2, TIMP1, SPOCD1, TCN2, TPST2, H4C1, VEZF1, DYRK3, RPS6, HACD4, KDM6B, DAP3, CDC6, AUTS2, IRAK1, SHC1, CHCHD2, AKAP17A, SCRIB, HLA-C, SERP1, CMPK1, MGST1, DDOST, NUSAP1, CDKN2C, TBC1D2, MYO15B, SAP18, ARF1, ANXA2, BCAT2, UPP1, KCP, NRIP1, ENOSF1, CREB5, RPL35, ADGRE1, BHLHE41, TMEM44, SLC25A20, ATP6V0B, RNF167, JAGN1, ATP5PO, MUC20, TMX2, ARID4A, LY96, CLASRP, C6orf120, LAMTOR1, E2F2, AP2S1, PRIM1, AGPAT4, CIDEB, QPRT, CCDC102B, EMILIN1, PPP1R37, PHF14, RPS16, CD14, METAP2, MMP1, GRIPAP1, CD302, NPC2, EIF3G, RNASE6, PILRA, CNOT12, NEIL3, PSMB8, SF3B6, SFT2D1, ZNF462, HCCS, FAM168A, ELAVL1, ATP1B1, DUSP16, MTA2, DR1, H1-2, ACAA2, ZFYVE28, C14orf119, HNRNPK, RSL24D1, GOT2, CTSO, IQGAP3, ZMAT3, BCL2, EIF3E, LIMK1, ENPP4, CD59, SLC9A9, GPX4, COLQ, MAMDC4, YPEL5, GNB4, AP5B1, RPA3, SDS, HJURP, MRPL9, PFDN5, PIDD1, TRIM41, HPRT1, LST1, UBE2C, MYH3, PHF5A, EVI2A, ATP6V1C2, ZNF91, EIF3D, UXT, CUL7, ACTG1, H3C11, SLC38A12, SREBF2, TMBIM6, RPL32, MRPL45, NRROS, IWS1, MNMIP1, ATF6, GOLGA7, LGALS3BP, KIF11, SESN1, PARVG, RNASEH2A, MAN2C1, TXNIP, CISD2, DOCK9, HIPK1, UBE2G1, TNIP1, MKI67, MMADHC, USP5, DCAF12, ORMDL2, AKAP9, PPP2R5D, H4C5, ZNF721, CDC42SE2, MT-CO1, KDELR1, PPIA, ZNF292, MBD4, ACTL6A, PCDH12, KIF14, CD180, COL23A1, COL24A1, MROH7, DEPDC1B, RPL13, CLEC12A, USB1, GANAB, RB1, NBDY, SLC71A2, TMEM9B, DPYSL2, HTRA4, FRMD3, RAD54L, RPL23A, CDK14, SEC61B, STARD3NL, RCBTB1, TM4SF19, UQCRQ, BST2, ESYT1, RMND5A, PKD1, ARAP1, RNF141, ARMCX4, JKAMP, TIMMDC1, CKAP2L, H2AZ1, TRIP10, KEL, APOBEC3B, FBN2, KNL1, HLA-DRB1, AGRN, RAB8A, ARPC1B, LAPTM5, CDCA8, UNC93B1, MPHOSPH8, SH3PXD2B, RNF144B, INO80E, EIF3M, H3-3B, ADAR, ANKMY1, BCL2A1, IL18BP, ZNF37A, WDR82, SAMSN1, ATP6V0E1, PIGK, H2BC15, EIF3A, S100A11, OAS1, CSF1, LAMTOR2, CEP55, RNF114, GPX1, MINK1, C1QB, PSME3, DUT, FAM199X, MROH1, RPL29, HAX1, EPS15, RAB11A, AZIN1, SLC25A5, SCPEP1, COX6C, SSR2, TK2, CDH23, YPEL2, FBRS, CHMP2A, COPS4, RPL9, DRAM2, MAN1A2, POLR2G, PDE7B, ZNF26, SMU1, BAALC, MBNL3, TMSB10, LAT2, FXYD5, WDR19, AP1G2, MRPL17, FGR, THBS3, GOLGA3, D2HGDH, RGL3, RPS6KA2, DNAJB11, HHEX, RPS23, PTGFRN, DNAJC15, MRC1, PRKAG1, RCN3, TOM1L2, ZC3H13, ETS2, OST4, JPT1, RTN1, PRAM1, TYROBP, PTTG1, PPP1R9B, NBR1, NR4A2, ARG2, H4C13, SPCS1, PLP2, E2F8, ENGASE, DEGS1, CCDC117, RPL18A, AURKB, PARP1, THBD, CDC27, TAF9B, PPP2CB, RPL22, BBS1, POGLUT3, PCSK6, H2AC12, CDCA2, RRP1, PRELID1, TNFAIP1, SNX3, PLEKHB2, STIL, ZNF251, FPR1, CBL, GEMIN6, JAKMIP2, CD46, CCDC154, GLRX5, ANKRD36, PLXNA3, MBNL1, STK32B, DCPH1, TIPE2, RBM19, NUDT1, TMEM203, CSAD, CLIC1, NUP98, PLA2G7, PIGH, NCKAP5L, DDX46, RPS8, GHITM, NBPF26, H2BC5, PAQR5, FBXL3, PIM1, CD28, RAB4A, TMEM37, PHB2, NEK7, TMEM106B, ECM1, PGD, PNP, SLC35A5, C6orf62, P2RY8, ZNF316, SLC25A12, PHRF1, RAB39A, CNRIP1, CARD16, BPTF, PCF11, PNKD, GPX3, ZNF367, LRRC25, NDUFB5, UBE2E1, LEPROTL1, AHI1, H3C7, NDUFA6, SEC31B, SLC39A10, RPN2, SLITRK4, TSPYL2, CKAP2, ARL2BP, CHRAC1, HSD17B12, CERS2, TM9SF4, CLEC11A, HVCN1, CLIP4, USP1, SHMT2, TBX19, MS4A4E, FRMD4B, IKZF3, ACTB, COPZ1, HLA-E, RAB5B, ST18, NPTN, MAP3K12, RPL37, SLC22A5, CAP1, GMFG, LRRC8C, EGR2, PXDC1, ATP5PF, RNF181, LRATD2, EMP1, EIF1AX, RNF13, DPY19L4, HGF, TOX2, FAM133B, RPL11, ZNF160, C1GALT1C1, GPN3, PRKAA1, PTPRJ, STRADA, HMGN2, TSPAN31, BTBD19, OSTC, RPL24, IFITM10, CPD, H2BC11, SSR3, NEU1, HSD17B14, RPS28, CUL4B, PLEKHF2, ARL6IP1, PER1, PYGL, UBA52, H2AC16, DDX55, MCUB, LCLAT1, PRNP, NAXE, CHP1, CALM2, CUTA, PRKDC, HLA-A, NUDT21, ATRN, KIF20A, SUMO2, SPTLC1, ACIN1, H2AC15, ARF4, COL6A2, H1-3, ANXA7, RPL19, SH2B1, ARHGDIB, SYNGR2, RAN, GAPDH, HIVEP1, SH2B3, CHD2, COX7B, BAG4, FCER1G, GPR65, IER2, PPIL1, LAMP1, MMD, YWHAQ, IDH2, HOOK2, FNBP4, SMARCD2, TNFRSF1A, ZNF594, LRRC4, CCR5, FRY, KLF8, GSDME, SERPING1, DNASE1L1, BRI3BP, EEF2, PHLDA3, SNRPG, SAFB, NDUFB10, FHAD1, PTMA, IMPDH2, MRPL3, DDX6, KIF4A, CCL22, RPL26, PRPS1, H3C2, SLC25A6, MARCKS, PNPLA7, TLR2, AIF1, NUP43, TMEM33, AP1B1, AGFG1, ZWILCH, EIF4EBP2, SLC16A1, RBBP7, CEP295NL, OBSCN, RPS7, REEP5, RPS21, IKBKE, INF2, MLPH, ERC1, FAM120AOS, H2AC20, GNPDA1, MFSD11, MCM6, CCDC9B, RGS12, ZNF512B, RPS6KA3, SNAP23, PHF19, MANF, CWF19L2, SMAP2, NUPR1, SEMA6B, SPARC, RABGAP1L, C1GALT1, ATL3, DEF6, PRKRIP1, PCTP, PGRMC1, IL7R, CHI3L1, MNT, NDUFAB1, CUL9, TRIO, VTA1, TPRG1, CD47, LYPLA1, H2BC17, SIGMAR1, BLVRA, MDH2, RAB33B, LRRC58, GLCCI1, LGALS1, IFNGR1, WEE1, ATG9A, RFK, ARPP19, FBXO33, KIF2C, LPGAT1, SNX6, H2BC9, CTIF, POLR2K, AIMP2, USE1, KIFC1, UBL5, PPP1R2, ASF1B, PHF6, UBE2D2, SMIM20, AXIN1, MAB21L3, GABBR1, EZH2, BTBD1, ITGA4, APOL6, FIRRM, CTSA, TENT2, RPS14, MDH1, ATP5F1B, RFC3, CYTH3, AP1S2, SYNJ2, PCMT1, COMMD8, LAPTM4A, ANO6, TMEM245, GDI2, MT-CO2, SRI, H2BC13, EFCAB14, FCGBP, BTF3, MREG, UPF3A, CD226, GSDMA, KIF22, CLN8, CDC25C, PIMREG, PHF21A, GYG1, PLBD1, UBC, TNFRSF14, ADM, UAP1L1, APEX1, NUTF2, GOLGB1, FAM193B, MT-CO3, ECHDC2, SELENOO, MAMDC2, NUP160, MAP2K1, EVL, CDK6, CEPT1, FCGR2A, PFDN4, SLC30A7, TSEN15, MFAP3, ALG1, COX6B1, VBP1, BAZ2B, ATP5MK, TATDN3, PPP6C, EMP2, LMBRD1, RALGDS, MAN2B2, CCDC93, GASK1B, OPN3, CD4, PSMF1, GLCE, CSE1L, RPL36, KIF18B, TNFSF8, RORA, BMI1, SSR4, RPS5, MGAT5, MGST2, IFI44, LPIN3, SSR1, TIMP2, HYCC1, RPL14, JTB, SKIC8, KLF11, CDC20, MADD, SLC5A3, TOM1, NCAPG, CDS2, PI4K2B, CCDC88B, SKI, DRC4, PCNA, UBE2N, ZFC3H1, SGSM2, WDR1, NAGA, DGKA, SMG8, VDAC2, MPC1, SEC23A, SLC7A6, CYBRD1, RPL10, TSN, RBMS2, FNIP2, YTHDC1, CCNB1, LSM3, NUMBL, DMTF1, ACP1, LMO2, BCAR1, ADIPOR1, MRPS27, COX7A2L, TC2N, GIMAP6, UBE2T, CIAO2A, CCT4, DCHS1, DST, MND1, FUNDC2, ABCD4, EIF4H, RPP30, KIFBP, CD209, APAF1, CD200R1, SLC25A43, MANEA, MBOAT1, H2AC13, CSTA, RFC4, SARAF, CTSS, KIFC3, MORF4L2, SERINC3, PRC1, DESI1, NFATC2, GMPS, MGAT2, OSTM1, TUT7, BUB1B, TNFAIP8, PPP1CB, STARD4, AMFR, HINT1, H2AC6, ATP5MC2, BLNK, TGM2, FEN1, RAPH1, PAK2, TUBGCP6, H1-5, CLCN7, LANCL1, TPX2, SNX17, PAQR7, ANKRD13D, CERS6, PID1, H4C4, PDK4, ESCO2, EIF5B, MTPN, SGK3, ABHD3, CCDC88A, PABPN1, SF3B3, TXNDC15, CHD9, MLYCD, PUDP, CCDC92, LSM12, SELPLG, EMB, COXFA4, NAV2, UBE2A, SAMD4A, COMMD2, SEPHS1, FBXL19, MYL12A, CDK5RAP3, OLFML3, SHISA5, PRDX3, CASP10, C19orf53, GMIP, HLA-DQB1, SH3D19, ELOVL5, STX4, EPS8, ITGAM, RPS20, PMFBP1, NCOR2, COX17, ARF6, GPSM2, PRDX4, SRP14, SELENOF, EML3, CCR1, PKIB, ZNF444, KIZ, NEK11, AK3, DYNLL1, COLEC12, MTMR6, OGFR, RPL30, PAK1, SLC39A1, TMX3, WDR76, SPCS2, TMEM50A, GAS7, CDCA5, HELLS, LMNB1, LYVE1, RNF130, H4C3, SMAD3, SLC26A11, TMCO1, CREBL2, GLO1, MCM2, RBBP4, DUSP6, M6PR, H2AC4, NUF2, TFDP1, TK1, PPIB, COX7C, CPEB3, DERL2, KCNK6, MLKL, ZNF589, MSANTD3, ADK, BRK1, NDC1, ESF1, GPC4, GNG2, CYP2U1, NINJ1, TLE4, SRD5A3, LBR, ERAP1, CCDC126, DEPDC1, ATRX, CCDC171, TENT5A, B3GALNT1, RPL7, OXA1L, SYPL1, ATP5MJ, RING1, UBA1, H2AC21, GPRASP1, RPS26, KLHL13, SLC9A6, SUPT4H1, COX4I1, MZT1, GON4L, ENOPH1, FAM50A, SDC3, MCMBP, CENPQ, SLC38A1, KCNJ15, SUCLG1, BCAT1, CYB5B, STX12, MYL6, MAF, BRCA1, GSDMB, BTG2, TMX4, MAD2L1, SPRED1, CDC50A, CCL24, PPP1CC, ZBTB7C, TLDC2, VKORC1L1, ELMO1, SYNE1, SEC11A, SCAMP3, DNAJC21, MAPK1, ZEB2, MT-ND1, RGS10, RPLP0, HADH, LMAN2, ZNF185, BOD1L1, CIC, TIMM23, NDFIP1, ABCC4, H3C6, ADA, POLR2J3, CLN3, NOTCH3, SPP1, CRABP2, UHRF1, PRKACA, TNK2, CCDC6, RPGR, TP53INP1, HLA-DMA, SELENOT, DEPTOR, DERA, ALG10B, PGS1, ANKDD1A, HLA-DPB1, CD99, H2AX, SPTBN4, NDUFB3, CHTF8, CEP72, SPCS3, DDX39B, CDK1, QKI, SSBP2, PEBP1, CYP20A1, FOXN2, G3BP2, PRKAR1A, PLAAT4, FOLR2, H2BC12, NME4, TFRC, ATP5F1A, PDIA6, TINF2, PPP2CA, HSF4, H2BC3, CC2D1B, ARHGAP19, PRELID3B, ATP8B1, SURF4, MB21D2, TUBG2, ARHGEF6, FCGR2B, MS4A6A, SULT1C2, ACAP1, NDUFB9, SHPRH, PRPS2, EID3, WLS, PALD1, HLA-DPA1, GALNT11, CCNB2, CDC37, SLIRP, S100A9, LENG8, ARPC5, RAB6A, AP1M1, CCNC, HELB, SLC35E3, BHLHE40, MSR1, CORO1A, LRRC40, ANKRD26, SETD7, PRDM15, OSTF1, PKD2, CS, CKS2, STS, OGDH, COX5B, NCAPG2, CYFIP1, TLR1, VWCE

Column: sdata2018198.nxml--Transcript
Caption: μl with 0.5 μl of cDNA and 200 nM primers (for primer details see **Table 2**)  Primers used for RT-qPCRMALAT1ITGB3CD74HNRNPLEIF4HPPIA
Genes (5): PPIA, CD74, HNRNPL, ITGB3, EIF4H
